Paper: PMC12336758
Source: Rummagene, which extracts columns of genes from supplementary tables. Genes are given as human symbols even where the study used another organism, and not in the table's order.

Column: CHEM-31-e202501611-s001.pdf-20-S7
Genes (11): RPS20, RPS23, RPS17, RPS25, RPS15, RPS24, RPS21, RPS18, RPS13, RPS16, RPS19
